Source: Rummagene, which extracts columns of genes from supplementary tables. Genes are given as human symbols even where the study used another organism, and not in the table's order.

Genes (50): AFM, AGT, AHSG, APCS, APOA1, ARL5B, BGN, BTD, C1QC, C1QL2, C4BPA, C9, CCN5, CEP76, CFB, CFI, CRP, DDR1, F11, FBLN7, HS6ST1, HSPA1A, HYAL1, IFIT3, IGSF3, ISG15, ITIH2, ITIH5, LIPG, MFAP2, MLYCD, MX1, PCYOX1, PEF1, PGRMC2, PLA2G7, RBP4, SAA1, SAA2, SELPLG, SERPINA11, SERPINA3, SERPINA4, SERPINA7, SERPING1, SHBG, SLC5A8, TFF3, TLR5, TMEM132A
Column: biomolecules-14-00736.nxml-Table_2-Entrez_Gene_Symbol

Genes (45): ALB, ALDH7A1, AOC3, APCS, APOA5, C2, C9, CFB, CFHR1, CFHR5, CFI, CHAD, CHL1, CLEC3B, CLPSL1, CNTN1, CRP, F9, FGFR1, FGL1, HS6ST3, HTRA1, KIF3A, LBP, LILRA5, LIPG, LRIG1, LSAMP, LUM, NEO1, NPW, NTM, PGLYRP2, PLA2G2A, PLBD1, RET, SAA1, SAA2, SERPINA4, SPON1, SULT2B1, TFF3, TNXB, TP53, TXNL4A
Column: biomolecules-14-00736.nxml-Table_3-Entrez_Gene_Symbol

Paper: PMC11274825
